Gene lists read by software from the paper's tables and supplementary files (Rummagene). Names were converted to human gene symbols, whatever the organism studied; row order is not kept.

Genes (9): COL5A1, COL1A2, COL3A1, COL10A1, COL1A1, LAMP1, COL5A3, MMP9, COL14A1
Column: hc9-7-e0265-s001.docx-0-Unnamed_0

Genes (7): FABP4, ACE2, LDLR, FABP5, TEAD3, CYP4F12, BTRC
Column: hc9-7-e0265-s001.docx-2-Unnamed_0

Paper: PMC10578746
